Paper: PMC11629820
Source: Rummagene, which extracts columns of genes from supplementary tables. Genes are given as human symbols even where the study used another organism, and not in the table's order.

Column: JCMM-28-e70272-s004.pdf-10-Unnamed_3; JCMM-28-e70272-s004.pdf-27-Unnamed_3
Genes (5): PVALB, CHRM2, MARCO, REG1B, TRIM71

Column: JCMM-28-e70272-s002.xlsx-Amino_acid-Table_S2_The_gene_sets_of_the_seven_metabolic_super_pathways_surveyed_Related_to_Figure_1
Genes (343): RPS17, ODC1, ENOPH1, SHMT1, CPS1, PSMD1, FAU, RPS8, GNMT, GCDH, RPL27A, PSTK, BHMT2, KYNU, RPS18, DCT, SERINC5, GLUD2, RPL23, PDHX, PSMC6, ADO, SLC25A2, RPL39, ALDH4A1, CKMT1A, KYAT3, RPS4X, IL4I1, OCA2, OGDH, GSTZ1, TPH2, SAT1, GADL1, PSMA7, SMOX, RPS29, MRI1, SLC7A5, IARS1, PSPH, RPL36AL, AGXT, TYRP1, RPS20, PSME1, SLC25A10, HNMT, RPL28, AGXT2, BCKDK, SERINC3, HIBCH, RPL27, SECISBP2, RPL26L1, PSMD5, MTR, KMO, CBS, PSMB11, AHCY, PSMD8, PHGDH, OAZ2, PCBD1, MCCC1, RPL7A, RPS12, DUOX2, ACMSD, GRHPR, DBT, ADI1, SLC3A2, APIP, ASPA, RPL15, TPH1, PSMB4, RPS14, ETHE1, RPL22, PSMD13, RPL13, IYD, ARG2, PSMA1, RPS9, PYCR2, OAT, PNMT, HGD, RPS2, PSMB3, RPL17, ASPG, RPL10, GLUD1, SLC6A11, HAL, PSMC5, HDC, INMT, AMD1, PSMA6, RPL30, AUH, ACAT1, AADAT, PRODH, RPS3, DIO3, ARG1, GLS2, RPS13, RPL23A, RPL6, GLS, CGA, RPS15, PSMD4, BHMT, GCLM, QDPR, HPD, PSMB2, PSMB10, PSMA4, PSMB9, SERINC1, NNMT, TSHB, PAPSS2, LARS1, PSME3, FTCD, AZIN1, SLC45A2, SMS, PSMA8, RPL18, EEF1E1, ASS1, BCKDHB, PSMC4, OAZ1, ASL, PSME2, RPLP2, RPL34, PPM1K, PSMD14, RPL5, PIPOX, TYR, AFMID, TST, PSMB8, OAZ3, RPL3L, ASRGL1, PSMB6, RPL19, PSMD2, RPL3, RPL31, SQOR, DLD, EPRS1, FAH, SRM, PSMD11, SEPSECS, SLC5A5, RPS5, BCAT1, GPT, ALDH7A1, KARS1, NAGS, KYAT1, DBH, RPS28, UBA52, SLC6A8, PDHA1, LIPT2, RPL14, BCAT2, PSMC1, PAPSS1, ACADSB, RPS21, CKMT2, RPL26, RARS1, PDHB, FOLH1, RPL12, RPSA, GCAT, EEFSEC, TH, RPL10A, ASNS, SERINC2, PSMB5, PAH, GATM, GOT2, DUOX1, RPL37A, RPS25, RPL4, HAO1, RPS11, NMRAL1, PSMC3, RPS24, CRYM, RPS19, RPL22L1, PYCR3, SERINC4, GPT2, GLUL, GCSH, AASS, LIAS, NAALAD2, RPS10, RPL29, TDO2, RPS27L, HSD17B10, RPS7, RPL36A, RPL9, CSAD, PSME4, DHTKD1, RPS26, CNDP2, RPS3A, RPL36, PSMA5, MTRR, CKM, CARNS1, RPS27A, BBOX1, IVD, PSMB7, SLC25A15, CDO1, SUOX, AIMP1, RPL21, GLDC, PAOX, GAMT, MAT1A, PSMD9, RPL35, RPS23, OTC, RPS6, AGMAT, PSMC2, AMDHD1, RPL35A, CARNMT1, BCKDHA, PSMA3, PSMD12, AANAT, SLC6A12, SLC25A21, PSAT1, PSMB1, MTAP, IDO2, TXNRD1, CTH, RPL24, DDC, DIO2, CKB, TMLHE, RPS4Y2, PYCR1, DDO, RPL39L, RPL41, ACAD8, SLC6A7, RPL8, RPL7, PSMD7, GOT1, NQO1, IDO1, RPL10L, ALDH18A1, RPS15A, PSMD10, ASMT, ALDH9A1, AMT, DAO, TAT, DLST, TPO, RPLP1, RPS16, RPS27, UROC1, DIO1, HIBADH, LIPT1, RPL32, GSR, PSMF1, AIMP2, RPL38, PSMD6, RPL18A, GCLC, RPL11, DARS1, PSMD3, RPL13A, NDUFAB1, MCCC2, PSMA2, SCLY, RPLP0, ALDH6A1, DLAT, RPL37, RPS4Y1

Column: JCMM-28-e70272-s002.xlsx-Carbohydrate-Genes
Genes (285): SLC5A9, NUP88, PGAM1, SORD, POM121, NUP98, PGLS, KERA, HS6ST3, OMD, NUP205, PCK1, RANBP2, DCXR, SEH1L, SDC1, HSPG2, ARSB, GYG2, SLC2A2, HK1, PRPS1L1, TKT, CRYL1, GYS2, DSE, CHST15, NUP214, MAN2B2, CSGALNACT2, DSEL, GUSB, HEXA, HAS3, B3GAT3, OGN, PRPS1, SDC2, HS6ST2, XYLT2, CSPG5, EXT1, NUP54, SLC25A13, PGM1, PFKM, NUP62, AMY2B, NDST2, UBA52, AKR1B1, B4GALT5, TPI1, TREH, PRKACA, NUP153, B4GALT3, TPR, PHKG1, UGP2, HK3, CHST3, SLC5A2, GALK1, B4GALT1, GLB1, PCK2, NUP43, GAPDHS, MANBA, HEXB, AGL, HK2, XYLT1, PGAM2, PAPSS1, SLC26A2, SLC37A4, HS3ST3A1, SLC5A4, SLC5A3, UBB, ABCC5, SLC45A3, B4GALT4, FGF21, B3GNT3, PYGB, SLC26A1, GAA, AMY2A, GLB1L, PHKG2, GNPDA2, NCAN, GNS, NUP35, ALDOA, FBP1, NUP107, CHST6, GALT, PRKACG, G6PD, UST, DDI2, PFKP, SLC2A3, HS3ST2, CHST12, PGM2, PPP2R1B, HS3ST1, SLC35D2, TALDO1, G6PC3, CHST13, GAPDH, SLC2A5, PHKA2, KHK, HAS2, MAN2B1, NUP42, SLC35B2, STAB2, HS3ST4, PRKACB, ST3GAL6, ALDH1A1, GOT2, PFKL, NUP210, BPGM, GOT1, PAPSS2, RPIA, LUM, HYAL2, AAAS, SLC2A14, SDC4, ST3GAL3, B3GAT1, GPI, FBP2, CHIT1, B3GNT4, GPC4, PGK2, HS3ST6, GLCE, SLC2A1, HPSE2, CHST7, PFKFB1, SLC2A4, B3GAT2, CEMIP, NHLRC1, SI, NDST1, SLC5A10, PC, PHKB, IDS, GPC1, CHST11, PRPS2, ADPGK, NUP133, CHST2, POM121C, GALNS, B4GALT2, BGN, PGK1, EXT2, ST3GAL4, GALE, HAS1, PPP2CA, VCAN, SLC5A1, ENO2, CHIA, PGD, LALBA, MGAM, B4GALT6, G6PC1, BCAN, GLYCTK, XYLB, RPE, CSGALNACT1, CHST14, CD44, NUP188, CHSY3, AKR1A1, B3GALT6, AGRN, SLC35B3, GPC6, HYAL3, PPP2R5D, HPSE, ENO1, GYS1, NUP160, LCT, HYAL1, HS3ST5, ACAN, CHPF, FMOD, CHST5, GCKR, ALDOC, NUP50, GPC3, ST3GAL2, MDH1, PPP2CB, GNPDA1, SDC3, PFKFB3, NUP155, AMY1A, HS2ST1, CHSY1, B3GNT2, CSPG4, GPC2, CHST9, RAE1, G6PC2, SLC9A1, PPP2R1A, GCK, MDH2, CALM1, NDST3, PKLR, NUP93, SGSH, SLC25A12, SLC25A11, PHKA1, EPM2A, ENO3, RPS27A, GYG1, HGSNAT, CHPF2, NAGLU, NUP37, NDST4, HMMR, SLC25A10, DCN, GBE1, LYVE1, PYGL, DERA, IDUA, B4GALT7, PYGM, PRELP, HS3ST3B1, GPC5, PFKFB2, ST3GAL1, HS6ST1, PPP1R3C, SLC25A1, CHST1, ALDOB, B3GNT7, NUP85, MAN2C1, UBC, PFKFB4, NUP58

Column: JCMM-28-e70272-s002.xlsx-Energy-Genes
Genes (110): SLC2A1, GNG13, GNG10, SLC25A6, GCG, SLC25A5, ADCY8, PRKACB, GCGR, AHCYL1, INS, PRKAR1B, AGPAT1, MLX, CHRM3, GNA11, ADRA2C, MLXIPL, IQGAP1, KCNJ11, CACNA1D, GNB4, AKAP5, ARL2BP, GLP1R, ADCY9, ADIPOQ, ADCY6, KCNB1, PFKFB1, TKT, GNG8, PLCB2, ITPR1, ITPR3, RAPGEF4, GNAS, ACACA, ADIPOR1, RAP1A, GNAQ, GNA15, ADCY2, STXBP1, PRKACG, GNAI2, GNAI1, GNG12, ADRA2A, GNG5, PRKACA, ADCY3, MARCKS, CACNB3, GNB1, PPP2CA, TALDO1, GNA14, ABCC8, PRKAR2B, STX1A, SLC2A2, ITPR2, PPP2R1B, SNAP25, GNGT2, PLCB1, CACNB2, KCNG2, SYT5, VAMP2, STK11, ADCY1, PPP2R5D, RAPGEF3, ADCY4, FASN, GNG2, GNB5, KCNC2, ADCY5, PRKAG2, CACNA2D2, FFAR1, CACNA1A, PRKAA2, GNG11, SLC25A4, GNB3, GNB2, CACNA1C, GNG7, PRKAR2A, PRKCA, PKLR, GNG3, ADCY7, ACACB, ACLY, GNG4, CACNA1E, PRKAR1A, PPP2CB, ARL2, PRKAB2, GNGT1, ADIPOR2, KCNS3, PPP2R1A, PLCB3

Column: JCMM-28-e70272-s002.xlsx-Lipid-Genes
Genes (764): PLA1A, ACSL5, AKR1C1, CLPS, TIPE2, ACBD6, PIK3R4, PRKD2, DAB1, NFYC, LTA4H, ALOX5, MVK, UGT8, ACSM3, PPARGC1A, RAB4A, INPP5J, PHYH, PNPLA5, PECR, MED15, CYP7A1, PLEKHA5, FIG4, ELOVL5, PTDSS1, PDSS2, COQ6, LIPC, PITPNM3, ACAD10, MTMR14, AKR1D1, BMX, ELOVL6, CPT2, HSD17B12, TEAD1, CYP1A1, MTMR4, CLTA, GPD1L, CYP4F22, ACSL6, ESRRA, GLIPR1, GDE1, PTGS1, GBA2, ACER1, PPARG, NCOA6, CTSA, ACOT12, MED22, MED20, CCN2, GDPD3, AP2B1, TIAM2, LPCAT2, SLC10A2, CPNE6, SPHK2, NR1H4, PLIN3, CBR1, NR1H2, SGPP1, MOGAT2, HACD3, ARSA, B4GALNT1, PPT2, HSD17B14, DGAT2L6, ARNT2, SLC27A2, PI4KB, NR1D1, LMF1, GK, MED4, ABHD3, ELOVL1, PSAP, PIK3R2, ELOVL7, MID1IP1, NCOA2, HADHB, ARF1, SEC24A, MED1, ARSD, AGK, PIK3C2G, PCTP, SCP2, CH25H, BHMT, MED31, INSIG2, GALC, PLD4, MOGAT3, MBOAT1, COQ5, CHKA, ACOX1, BDH1, PNLIP, AP2A1, PCYT1B, STS, SLC27A3, LIPK, FAM120B, ARSL, HEXB, POMC, ACOT13, CPT1A, PLAAT4, SARDH, CYP11A1, CYP4F2, DEGS2, PPP1CB, PNPLA7, PEMT, APOF, PLD1, HACD2, ENPP6, FABP3, HACD4, ACOT11, NEU4, PTDSS2, KPNB1, MBTPS1, TBL1XR1, SOAT2, CHKB, APOC3, PIK3R1, ACSBG2, PIK3CG, TIPE1, AKR1B1, DECR1, PLEKHA8, RAB5A, HMGCS2, CYP4A11, ASAH1, HMGCR, LPIN3, RORA, PITPNM2, FABP1, HACL1, SMPD1, FAAH2, B3GALNT1, LIPE, FDFT1, PIP5K1A, CRLS1, INPP5F, PLEKHA6, ABCC3, ACLY, ACOT1, GPAT2, ESYT1, PLD3, PLA2G4C, PLEKHA4, GRHL1, FDPS, SGPP2, GK2, SLC27A5, EP300, LIPM, RELN, UGCG, PIK3R6, DHCR24, SLCO1B1, DECR2, OSBPL2, LSS, LPGAT1, TEAD4, CYP17A1, NEU2, AKR1C2, ARSI, ACP6, VAPB, CIDEA, ACAA1, CYP19A1, COQ2, SYNJ1, ARV1, PRKAG2, NFYB, SMPD3, HSD11B2, PPM1L, PLA2G4D, BDH2, AKR1C4, SELENOI, ACOT2, DPEP2, CYP51A1, CYP46A1, MED25, PTEN, ALDH3B2, HSD17B4, AMACR, SPTLC1, MED11, NDUFAB1, MTTP, PLAAT5, ANGPTL3, APOA5, FABP12, CHAT, GNPAT, ASAH2, CYP21A2, DMGDH, PIK3CB, ACOT7, CSNK1G2, CREB3L3, PHOSPHO1, FADS2, PPARA, TBXAS1, NPC1L1, OSBPL6, TNFAIP8, CDS1, PISD, ELOVL3, PPARGC1B, AMN, ACAT1, MED27, FURIN, SH3KBP1, CPT1B, PIK3R5, THRSP, CDS2, SULT2A1, PNLIPRP1, A2M, CEPT1, CIDEC, SIN3B, LIPH, GLA, STARD6, SOAT1, APOA1, PTGDS, ABCB4, CYP39A1, STAR, NPC2, CPNE1, PTGES3, CYP4A22, SEC23A, SCARB1, PLBD1, GDPD5, WWTR1, SLC44A1, PLAAT2, PCCB, PRKACG, NFYA, PITPNB, STARD4, OSBPL9, MAPKAPK2, TMEM86B, ACSF2, BCHE, PIK3R3, CDK8, PLA2G4E, ACOX2, ARSB, INPP4B, HSD3B1, SAR1B, CYP4F11, INPP5K, GPD2, MMAA, ANKRD1, ACSS3, LPCAT3, SLC25A20, SYNJ2, GPAT4, MED14, FGF21, OSBPL3, ORMDL1, IDI1, LPCAT4, PLEKHA3, SLC44A5, DHCR7, TRIB3, LIPJ, CYP2U1, DGAT1, PTGIS, MED23, HDLBP, ALAS1, SP1, OSBPL1A, PI4KA, HADHA, PTGR2, LIPN, ABCC1, LPA, LTC4S, ACOT8, TECR, ACSF3, SUMF1, MFSD2A, SEC24D, CPNE3, STARD7, PLA2G2D, HSD17B7, TXNRD1, AGPAT2, NPC1, SLC25A17, PLEKHA1, FABP6, PTGES2, MED29, CREBBP, MBOAT2, PLA2G4F, ARSH, CYP4B1, SGMS2, LIPA, PLD6, AWAT2, LSR, LMF2, STARD5, ALOX12B, ABCG5, PITPNM1, ARSG, PIK3C3, OLAH, ACADM, FDXR, PIP5K1B, MCAT, PLA2G4A, PIP4P1, CEL, PON1, HSD17B8, MED30, HSD3B2, SCAP, MED28, SPHK1, PRKACA, HPGDS, OCRL, SLC44A4, CDK19, TEAD3, ACOX3, INPP5E, HSD17B2, ACOT4, MYLIP, DEGS1, LPCAT1, FABP2, ALOX12, YAP1, CYP2C8, THEM4, FABP9, PLA2G2A, SGPL1, GLB1, AGT, APOC1, MLYCD, SRD5A1, ENPP7, ORMDL3, PEX11A, MED12, CES3, ACOT9, DPEP3, AGPS, VAPA, AP2M1, ORMDL2, ABCG8, FITM2, ACER2, GPCPD1, ETNK1, SIN3A, LCLAT1, MED24, PPP1CC, PIP4K2B, CYP27A1, ACADS, ALOX5AP, PLA2G2E, AP2S1, LIPI, CRAT, MED17, HMGCL, AKR1B15, COQ3, CSNK2A1, CYP2C9, CSNK2B, MED16, TM7SF2, EHHADH, ETNK2, APOC4, PRKAB2, MBTPS2, CPNE7, GGT1, RGL1, MED9, SQLE, MED13, MBOAT7, DPEP1, CYP1B1, PMVK, INPP5D, SGMS1, ARSJ, SREBF2, TNFRSF21, CLTC, CHD9, BMP1, TBL1X, PCSK6, FITM1, PCYT1A, HADH, APOE, BMAL1, BAAT, SMPD2, SLC27A1, SRD5A3, PCYT2, STARD10, PNPLA8, MED10, HDAC3, MMUT, VLDLR, ARSF, ABCG1, APOC2, MVD, RAN, GGPS1, GPD1, SCD5, ACAA2, PLA2G5, CPTP, NR1H3, CD36, PON2, INPPL1, ZDHHC8, PNPLA2, EBP, GPX4, SPTLC2, MGLL, CYP4F3, LIPF, PNPLA4, ABHD5, PCSK9, ACSBG1, MOGAT1, MED21, SCD, NRF1, THRAP3, PLA2G12A, MED18, SLC44A2, ACAD11, AHR, PIP5K1C, MCEE, AHRR, SEC24C, RAB14, PNPLA3, MTMR3, CLOCK, CYP2C19, NEU3, SUMF2, PTGS2, CYP2J2, P4HB, PON3, PLA2G10, OSBP, ALPI, GPX2, LPL, FAR2, PCCA, GPAM, AWAT1, LDLRAP1, ACSM6, PRKACB, ACACB, PLAAT1, GPX1, PTPN13, ALOX15B, PLAAT3, ALB, MTMR6, DGAT2, ECHS1, ABCA1, AGPAT3, ELOVL2, CROT, HMGCS1, MED13L, CETP, ACOXL, PLA2G3, FABP7, CBR4, SPTLC3, PIK3CA, MTMR1, DDHD1, SLCO1A2, ACSL1, CYP7B1, CHDH, PTPMT1, AGPAT1, EPHX2, CERT1, VAC14, ALDH3B1, HMGCLL1, AGPAT4, DBI, ARNT, SMPD4, NCOR1, FADS1, HAO2, PLA2G2F, ACACA, MED26, GLB1L, PI4K2B, ALOX15, SEC24B, PI4K2A, ACHE, PTGR1, HPGD, PRKAA2, TPTE2, ACADVL, INPP4A, FHL2, RXRA, CERK, NCOA1, SLCO1B3, ACOT6, GLTP, MTF1, FABP5, GBA1, FYN, LCAT, TPTE, ACSL3, LPIN2, ESYT3, PLD2, HEXA, ANGPTL4, HSD17B3, PLIN1, THEM5, NCOA3, CHPT1, ABCB11, FDX1, PPARD, CYP11B1, GDPD1, PRKD3, AKR1C3, MED7, ELOVL4, SREBF1, PLA2G6, AACS, LIPG, CCNC, MED19, PLA2R1, CSNK2A2, CAV1, LHB, STARD3NL, NEU1, ACSL4, NUDT7, COQ7, PGS1, COQ9, CUBN, ME1, DDHD2, PCSK5, CDIPT, TGS1, APOB, HSD17B13, PLA2G1B, AP2A2, MED6, HSD17B11, OSBPL10, IDH1, MTMR7, PRKD1, INSIG1, MED8, FAR1, MTMR2, ACAT2, PIP4K2C, NSDHL, CGA, AGPAT5, NPAS2, FASN, PTGES, GGT5, PLEKHA2, ACBD5, PNPLA6, PIK3CD, OSBPL8, SLC10A1, LBR, ABHD4, LPIN1, OSBPL5, NCEH1, MTM1, PPT1, TEAD2, PIK3C2A, PIP4K2A, ACBD7, HACD1, OXCT1, FAAH, PIK3C2B, SMARCD3, KDSR, APOA4, CYP11B2, ACBD4, IDI2, FABP4, SLC25A1, PNLIPRP3, PPP1CA, HSD17B1, HSD11B1, CARM1, ESYT2, ALDH3A2, TECRL, ARF3, PLB1, ABCD1, ALDH7A1, HSD3B7, NUDT19, LDLR, ACADL, PLTP, PDSS1, CYP1A2, ACER3, RUFY1, PIKFYVE, SACM1L, PLIN2, GM2A, G0S2, ARSK, TIPE3, GPIHBP1, NCOR2, APOA2, CYP8B1, STARD3, OSBPL7, SLC44A3

Column: JCMM-28-e70272-s002.xlsx-Nucleotide-Genes
Genes (90): UCK2, NME1, TYMS, NUDT9, DDX31, DCK, ADSS1, GMPS, DPYD, NUDT16, GUK1, DUT, TXNRD1, ADA, NT5C1A, TK1, ADSL, CAT, AGXT2, IMPDH1, DCTD, XDH, TYMP, CMPK1, DTYMK, AK5, CTPS2, POMP, GMPR2, DCTPP1, CAD, PNP, NUDT5, UPP1, APRT, NT5C2, NT5E, AMPD3, NUDT15, AK2, DHODH, NUDT18, UMPS, AMPD1, ENTPD6, ENTPD7, UPP2, MAPDA, DGUOK, AMPD2, PPAT, ENTPD1, LHPP, GDA, ATIC, RRM2B, ADK, ENTPD8, ENTPD5, UPB1, RRM2, AK7, PAICS, NT5C1B, NME4, AK1, GART, CDA, HPRT1, NUDT1, ADSS2, NUDT13, NT5M, RRM1, ENTPD2, GPX1, GLRX, PFAS, ENTPD3, NT5C, UCK1, IMPDH2, GMPR, TXN, TK2, NME2, GSR, DPYS, ITPA, ENTPD4

Column: JCMM-28-e70272-s002.xlsx-TCA_cycle-Genes
Genes (148): BSG, COX4I1, IDH3A, NDUFAF4, PDHB, UCP2, NDUFV2, ATP5MC3, IDH2, SUCLG2, NDUFA7, NDUFB8, ETFA, NDUFB5, DLST, NDUFA10, NDUFC2, NDUFA13, CS, PDHA1, IDH3B, COQ10A, RXRA, ATP5F1C, NDUFA8, OGDH, NDUFA9, SLC16A3, PDK1, TMEM126B, COXFA4, UQCR10, NDUFB1, UQCRC1, NDUFS4, ATP5F1D, NDUFAF3, D2HGDH, CYC1, DLAT, ATP5PF, NDUFA3, PDK2, COX7B, NDUFB11, ADHFE1, ATP5PB, LRPPRC, NDUFB10, NDUFS3, NDUFAB1, LDHC, COQ10B, NDUFC1, SURF1, TRAP1, ACAD9, PDK3, COX7A2L, SDHB, PDK4, NDUFB7, PPARD, HAGH, NDUFB2, NDUFS6, SDHA, ATP5MG, COX8A, PDP2, ECSIT, SUCLA2, ATP5F1B, COX18, NDUFS5, LDHA, ATP5ME, SDHD, SLC16A1, ACO2, ATP5MC1, UQCRB, MDH2, ETFB, NDUFB9, SCO2, ATP5F1A, NDUFB3, NUBPL, NDUFB6, UCP1, UQCRQ, COX5B, LDHAL6A, NDUFV3, NDUFA1, UQCRFS1, DLD, COX6A1, UQCRC2, ETFDH, ATP5PD, ATP5MC2, PDHX, NDUFA2, NDUFS8, PDPR, COX5A, UQCR11, ATP5PO, NNT, NDUFB4, DMAC2L, ATP5MF, SLC25A27, NDUFV1, NDUFA5, COX19, COX7C, GLO1, NDUFA11, ATP5F1E, PDP1, NDUFA6, SDHC, L2HGDH, CYCS, UQCRH, NDUFS7, FH, NDUFA12, SLC16A8, SUCLG1, SCO1, NDUFAF1, COX11, NDUFS2, COX6C, COX16, NDUFS1, UCP3, COX6B1, IDH3G, TACO1, LDHAL6B, LDHB, SLC25A14, NDUFAF2

Column: JCMM-28-e70272-s002.xlsx-Vitamin_cofactor-Genes
Genes (167): SLC25A32, APOM, CYB5A, ENPP1, FPGS, MOCS2, PARP16, APOC3, SLC19A3, COASY, LRP12, MTHFD2, SLC25A16, PRSS3, AASDHPPT, PNLIP, TTR, SLC22A13, TCN1, GSTO1, SLC2A1, CD38, CD320, ACP5, PNPO, SHMT1, MTHFD2L, PTGIS, MMAA, LRAT, GPC6, TPK1, MTHFR, NMNAT1, LMBRD1, ACACA, MOCOS, APOA2, LGMN, MOCS1, VKORC1L1, APOC2, ACACB, SLC46A1, APOA1, LRP8, ABCC1, NNMT, ENPP2, PARP8, SLC23A2, AKR1C4, GPC2, NAXE, NFS1, SLC2A3, GPC3, CTRC, BCO1, MCCC2, AKR1C3, BST1, SDC1, PTGS2, PLB1, MTHFD1, PANK4, SLC19A1, TCN2, PARP14, CTRB1, PARP6, SDC4, FLAD1, MOCS3, APOE, BCO2, GPHN, CYP27B1, MTHFD1L, NMNAT2, RDH11, GSTO2, MMUT, NADK, GPIHBP1, RBP1, NAMPT, PARP4, MTR, MTRR, ALDH1L1, ABCD4, PRSS1, MMACHC, NMNAT3, SLC5A8, CYP2R1, MTHFS, NAPRT, AOX1, HSPG2, PPCDC, LDLR, CUBN, GPC1, DHFR2, LRP10, SDC2, PCCA, DHFR, PDXK, SHMT2, CYB5R3, AKR1B10, AKR1C1, PANK2, CLPS, VNN2, RFK, PANK3, MMAB, THTPA, FASN, QPRT, VKORC1, LRP1, NT5E, CYP8B1, LPL, VNN1, GPC4, PARP10, NUDT12, MMADHC, RBP2, APOB, PPCS, PARP9, PCCB, HLCS, APOA4, SLC23A1, NADSYN1, UBIAD1, RBP4, ALDH1L2, LRP2, GC, NAXD, AGRN, ENPP3, BTD, CYP24A1, RFT1, PDZD11, CTRB2, GPC5, FOLR2, PC, SLC25A19, SLC5A6, SLC19A2, AMN, PANK1, MCCC1, SDC3
